Paper: PMC10041792
Gene lists read by software from the paper's tables and supplementary files (Rummagene). Names were converted to human gene symbols, whatever the organism studied; row order is not kept.

Column: 12876_2023_2729_MOESM1_ESM.docx-0-P
Caption: A total of 200 patients were enrolled, including **1**  Additional file 1: Table S1. Clinical characteristics of all patients
Genes (10): AFP, BRCA1, EGFR, GPC3, KRT19, OCA2, RRM1, TP53, VEGFA, VIM
